Paper: PMC3319567
Gene lists read by software from the paper's tables and supplementary files (Rummagene). Names were converted to human gene symbols, whatever the organism studied; row order is not kept.

Column: pone.0034390.s012.xls-Sheet1-Unnamed_3
Caption: C1. The top 100 transcripts differentially expressed between C1 and C3 are displayed in **Table S4**  Top 50 over-expressed genes in C1 vs. C3 (left) and C3 vs. C1 (right). (XLS)  Click here for additional data file
Genes (39): FKBP5 TMT1B BCAT1 PAQR6 COL7A1 GRB10 SERPINA1 MCEMP1 CR1 MGAM SOCS3 SLC11A1 BTNL9 NAIP OPLAH CERT1 APOBR TLR5 MAP3K3 GPR141 DNAJC3 MS4A4A SSH1 TDRD9 ITGAX TNNI2 MGST1 IL18R1 DERL2 MANSC1 ADGRG3 PNPLA1 SLC2A11 FUT7 ST14 SLC24A4 IL1R2 KREMEN1 MCTP2

Column: pone.0034390.s012.xls-Sheet1-Unnamed_6
Genes (41): IFI27 STRADB EPB42 KEL ODAD4 TMOD1 IFIT1B OR2W3 TRIM58 MYL4 SELENBP1 KRT1 AHSP BBOF1 BPGM KLF1 GYPE FECH TRIM10 HBZ SLC6A8 RUNDC3A HEMGN RSAD2 ITLN1 ARL4A VWCE GMPR SLC14A1 CA1 FBXO7 GYPB PRDX2 HMGXB4 SLC4A1 HBD SNCA ALAS2 TNS1 DPM2 BCL2L1
